Paper: PMC5656174
Source: Rummagene, which extracts columns of genes from supplementary tables. Genes are given as human symbols even where the study used another organism, and not in the table's order.

Column: file_s1_ddx290.xlsx-Table_S4-Unnamed_15
Caption: blood DNA methylation. A summary of methods used by each cohort is provided in **Supplementary Material**  Click here for additional data file
Genes (76): EBF3, AGRN, FOXR1, DMTN, LHX6, ZSWIM2, SQLE, GPHN, KAT6B, DDHD1, TGFBR3L, CDHR3, AP3M2, ZFYVE28, TRAPPC9, EPHA2, KNTC1, NSMF, MAD1L1, GORASP2, FKBP5, ST3GAL1, PRSS21, ITPR1, YIF1B, ZNRF2, PCSK6, DSCAML1, TRIM15, MAP2K2, NECAB3, TTBK1, STX2, UCKL1, RASA3, VIPR2, MAP3K6, RCL1, LY6H, TMPRSS12, SNAPC1, LMNA, GGTLC1, NTM, LAIR1, SP3, ZNF735, CABYR, CMTM2, SFRP1, PDIA2, MCCC1, PRICKLE2, RBMS1, ZNF44, SORD, PTCRA, ANK1, PRCD, SEPTIN9, UCN, TLR5, TRIM8, DUSP16, IRX3, CREG2, SLC7A11, PTPRN2, ATP8A2, EFCAB10, PRKCD, MCF2L, CXCL6, ABCA5, XXYLT1, EIPR1

Column: file_s1_ddx290.xlsx-Table_S5-Unnamed_15
Caption: blood DNA methylation. A summary of methods used by each cohort is provided in **Supplementary Material**  Click here for additional data file
Genes (2462): GALM, SYT8, CFAP74, PRKCZ, PSMB9, FBXW11, IMPA2, PSMB1, MVB12B, RPF1, PHC2, NEK6, FHAD1, TMCO4, TIFAB, JARID2, KATNIP, RBP2, AGAP1, OR5C1, CDKAL1, ADAM30, VAPA, TICAM2, ANAPC2, MROH5, DIP2B, ADORA3, CCDC60, CDC42EP3, SUGCT, CHRNA9, TRANK1, B3GAT1, CLYBL, ST14, ANKRD23, HIPK2, GHRH, SMPD3, POPDC1, H1-7, FBRSL1, CNOT12, GPT2, CSNK1A1L, ASAP2, SLC5A9, PLPPR2, ZZEF1, ZSCAN25, GABRR2, ADAMTS4, LDLRAD2, SLC6A19, SORBS2, DESI2, PRDM16, BTNL2, CAST, JAKMIP1, AGBL4, DIAPH1, CNTF, ALDH3B2, NR2F6, LGI3, MARCHF10, CACNA1H, TFAM, NYAP1, HS3ST3B1, CIITA, PRKCE, TMEM61, ZBTB38, PI4K2A, SLC22A12, SLCO3A1, TRIB1, IL16, ZNF697, SUPT3H, RBPMS, NKX2-3, TAP1, SLC66A1, AJAP1, ABHD17C, TRPM2, TMOD2, SLC2A7, ZFR2, RAI14, YIF1B, RIMBP2, SFN, MSH2, UPK2, PDE1A, SERINC2, SOCS7, AFF3, GJA4, DAGLA, KLF17, UBIAD1, MTNR1B, MET, IQCE, HSPBP1, VARS2, MFN2, PRR5L, OBSCN, RASL12, GLI2, CHRNB2, LIMK1, STUM, CNGB3, ATP10A, ABHD8, MEGF6, WFDC1, SORCS2, ENPP1, NR4A1, KCNJ16, SLC39A10, MDH1, PDCD1, EXPH5, PNRC1, LRRC3B, RGL3, CREB1, FBXW12, ACTR3B, ACTA2, NPR1, SEMA6D, PRCP, PDIA2, LRAT, ZP1, MCRS1, SLC24A3, JCAD, ARHGEF40, DCK, LSAMP, EHBP1L1, TECTA, KCNQ2, CTNND2, SDR16C5, MDM4, WSB1, EPAS1, LCE3D, KCNQ1, KLHDC4, KSR1, RUNX2, CCDC142, GATA3, CCDC169-SOHLH2, TUNAR, RPUSD4, LHX6, SCML4, SULT1C2, LYN, SPOCD1, ZKSCAN1, PTCH1, NKX6-2, SLC45A1, GPR26, TNXB, NCK2, OR4D11, DHCR7, PROC, POMC, PARD3, HSPB7, ZBTB42, PBLD, SSUH2, GPR45, PPIL6, GLIS1, LACRT, PRKCA, NSF, IL5RA, UBE2U, AK5, PRSS50, GPR20, PCF11, RBFOX3, SPATA31C2, KLC1, COL2A1, PLEKHG7, CEMIP, CARMIL1, WNT4, MYT1L, LMNB2, EMILIN2, SLC28A1, MRAP, NRP1, PDZRN3, NOCT, PITPNC1, GRK1, ASB13, CSMD2, KDM2B, MNDA, BMAL1, TSKU, C1orf21, RDX, MED26, TPM1, IQCF1, WDPCP, GRM6, MTMR11, ZNF692, CYFIP2, SLC9A1, GPR37, SAMD14, COL11A2, CACNA1G, ZNF282, SLC25A13, MGAT5, ZNF496, VRK1, ANKDD1A, FKBP6, CHD7, PAFAH2, ERI3, NEUROD2, UNC13A, CELF4, FMO3, SEL1L3, FLT4, CEP112, CAPZB, NEURL1, IGSF21, MAML2, PDGFD, TTBK1, OR6V1, EIF4A3, DNAJA4, ZFP36L1, NALF1, PKLR, MICALL2, CATSPERE, XXYLT1, TM7SF3, FCGBP, RASGRP3, ASB2, ATP4B, H1-8, FADD, H1-0, TRERF1, APCDD1, DNM2, PIK3C2B, CALHM3, PIK3CD, POU6F1, ATP2B4, GPC6, DYDC1, ACSF3, ATXN1, TMEM229B, NHEJ1, DAPK1, CBX6, CCDC63, SPIRE2, GSG1L, ROR1, RNF157, SAMD4A, XKR6, ZNF837, DNAI2, NHLH1, GPR84, TTC34, ACTB, ASIC2, CTBP2, DMPK, GALNT18, MYO1A, DOCK6, FKBP5, CRACDL, KCNQ4, MAPK9, LRP1, CDK18, RGP1, CCR3, MTR, CDH13, TSBP1, ARHGAP31, MAP2K5, TMEM89, ZSWIM4, PRSS1, TMEM239, C14orf180, KIF17, DACT2, CABP1, CCDC40, PCNX1, GPR35, MTMR7, PDGFRB, CCNL2, SPEG, AFP, SLC50A1, NTPCR, TBX3, BEND6, LFNG, TENM4, FCRLA, PM20D2, ITGA6, NOTCH4, IL40, MAP2K2, RAB34, FBXO41, TDRD6, KCNQ3, SH2D6, BAMBI, MICALL1, DNMT3L, WNK2, FADS2, FAM120B, CLEC4A, TNN, ZNF527, PGLYRP2, TNC, TPX2, TSNARE1, ATXN10, F7, SPEM2, BHLHE23, IL36A, IGFALS, ATRNL1, ENPP3, GRB7, CDH4, P2RX3, NOL10, NOTO, MACROD1, SCN4A, APOL6, MMD, ANKS1B, APOBEC4, SEMA6C, FNBP1, VAV2, DTX1, PRR5, IRAG1, FAM131C, RAB6B, C2orf78, CALML6, KLF15, B3GNT2, INPP4B, CBY2, TNK1, CTRB2, CDH16, GPR61, GTF2E2, HEXD, CAMSAP1, QRICH1, RTN4RL1, MGAT4D, FGF18, FAM209B, CHRNA1, ASB18, MS4A15, PALM3, DUSP14, MMP14, PRELP, PAPSS1, SSBP2, FXYD6, CST7, CPA6, BMP4, CDH17, MAS1, SLC39A4, CNOT11, H2AC21, NFATC1, FYB1, PHACTR2, SNAP47, DENND1C, CCL13, RFTN1, XYLT1, ABHD12B, PKD2L1, ACVR1, DROSHA, DGKZ, PDE7B, ROPN1L, IKBKE, ECM1, INSL6, TBPL1, GADL1, KCTD12, WIPF3, CRACR2A, NOTCH1, JAM3, RNF10, IGSF11, CTDSPL, BAG3, ADAMTS20, CACNA1E, OSR1, DENND2D, MTSS1, D2HGDH, AP3B2, VPS37D, DLK1, CATSPERQ, AASS, ECRG4, DPP6, FIGN, CLDN4, STARD13, FOSL2, RD3, BHLHA15, ZNF77, VPS18, TEAD1, MAP3K6, CABLES1, RERE, ICA1L, DDX39B, AANAT, MRGPRX1, SEMA4F, PI16, PLXNB1, TRIB3, TMEM151A, RPA1, NPTX2, TP53I11, CUX2, KLHL30, KCNJ12, NTN1, ZFYVE28, C20orf96, SCTR, CD80, SGSM2, TACSTD2, GRHL3, TMPRSS9, PACS2, ITPR3, CRISPLD2, NKD2, AGRN, ACOX3, RPAP1, STRA8, ABCB4, CHRNA7, TMEM179, PRKAG2, ZCCHC24, PAMR1, SARDH, FAM3D, SPATA33, ADRA1B, GML, CEP85, SLC2A2, CRHR1, NEU4, ENPP7, SLC9A8, CELSR1, MPIG6B, KCNJ6, PANX3, KXD1, DBH, MEF2D, RPS6KA1, ARID3A, GPC1, CADM1, DIAPH3, MRPS12, JUP, NCR2, ST6GAL2, CFAP99, DOCK2, PRUNE2, LIMCH1, RASA3, MLC1, ATXN7L1, MAD1L1, CDKN1A, ERMAP, PNPLA7, SLC15A3, ITGA1, ITGAL, LRRC32, ALDH1A2, RRM1, NTRK3, FOXJ1, JMY, CHCHD6, SH3TC2, RNLS, YWHAQ, APC2, SYT2, ENTPD3, CFAP61, IQGAP2, ELMO1, BCCIP, HIVEP2, SNX29, TNFAIP8, BATF, CHD3, CCHCR1, CDH8, SLC10A2, TBCE, SMYD3, PHLDB2, EGFLAM, SPP2, ANKRD11, RPUSD1, ESYT3, PTK2, BDKRB2, PRPH2, ACSL6, UQCC4, CNKSR1, PPM1F, KRABD2, PCSK6, KCNH2, TCF15, TBC1D30, ABHD18, TBCA, TRPM3, GFUS, CA11, MYO5C, ADGRB1, RSAD2, DPEP1, MVP, WNT2B, CDH24, SMYD1, VIT, LAT2, IQANK1, RHO, DLG2, HEATR9, MAPK4, TEX55, SYNE1, ADAMTS9, SH2D4A, IGSF5, PCDHGA8, COASY, GRIK5, PPP2R3A, BCAM, ITGB2, EVL, SLC1A7, A2ML1, TRNP1, CPA2, WNT7A, ZNF593, RIOK2, TCIM, SAXO4, GRK7, PODXL, HES1, PTMS, ANK3, KIAA2012, ATP11B, RNASE1, DNAJB2, SH3TC1, DNAH2, QSOX1, APOA4, ZNF385C, TUBA1C, MFSD2B, INPP5A, RYBP, PAQR5, SYNC, SFI1, SLC12A8, LMNA, THBS1, HLA-DRA, MUC4, UBE2E2, ARHGAP26, CA12, UBASH3B, IRS2, NUP210, PRCD, EFHD1, PRDM1, CNR1, SEMA6A, GPRC5C, FAM135A, TRAK1, CDRT15L2, OR10C1, STT3B, NSG2, FCRL1, LTBP2, SLC38A2, CMTM2, ITPRIP, CAPN3, VSTM5, CCDC171, TRIM61, KCNAB2, ACTN1, PARD3B, UCP3, EXOC6, NME8, PLEKHG5, SLC6A15, CMYA5, PLXNC1, SORBS3, ALS2CL, CD4, CDH23, MYO9B, RILP, TRPV4, JPH3, CCR2, GADD45G, RCOR2, TMPRSS4, RREB1, CCL18, ABCF3, PTGFRN, HMGN3, FAM163A, CNDP1, LCN10, DIP2C, RASGRF1, ZNF609, TPCN2, ANTXR1, CXXC4, TTC7B, RFXAP, RPH3A, PRELID3A, P4HA2, UCN, FGD6, LHFPL2, TGFBI, UNC5A, LARS2, HNF4A, GLS, DUSP16, GJC3, SLC6A3, TRAF5, COL21A1, BUB3, COBL, MFSD2A, ACACB, SF3B2, MED10, DCANP1, PDE2A, QSOX2, AGPAT1, SAMD5, PHF21B, ME3, WIZ, RLN3, AGTPBP1, RTN1, SARS2, HMBS, MYOF, ABCF2, DLL1, KRT82, FAM219A, TBL2, ARMH4, CDYL, USP18, ACAP3, MATN1, RGL1, GOT2, NPRL3, HABP4, CAPN5, C8orf58, SIK1, CD48, RASAL3, IGIP, NCKAP5, MYBL1, VPS37C, CDH20, ITIH4, KCNMA1, PALM, SH3BP4, KIRREL3, INSC, GSDME, RIMS2, CNTNAP1, GIMAP1, KCNIP1, SLC4A7, RCL1, MGMT, WLS, LRRK1, STK24, PPP2R5C, INPP5K, VAC14, CABIN1, EZH1, CYP2C9, KLK13, NPAS3, GRK5, SCN4B, C1QTNF8, LRRN1, RBM19, PARP12, ZNF688, ZMAT4, ANKRD33, CAV2, MAST3, RNF167, MMP15, CLTCL1, ADCY5, ACKR2, ATP11A, ANKRD9, NRCAM, TRABD2A, MAP3K9, SOX1, TUB, C1orf210, KRT13, ACP4, ODAD1, TRIP6, SPATA13, KRTAP15-1, ATP1B1, CRYBG2, ENAH, TMEM86B, C3orf52, RBM47, AIPL1, METTL24, SEMA3G, ABCA4, CAPN11, PLEKHH1, TERT, BRSK2, GNAL, RAB3IL1, NLRC3, PEG10, LARGE2, EPHX1, UGGT1, TRIM15, TUSC3, SPIDR, PYROXD2, KLHL21, GATAD2A, SLC4A3, BICC1, RAPSN, CIB1, COLQ, ABR, B3GALT4, REV1, C7orf25, GPBP1, ASXL2, DNAJA2, COQ8A, CREG2, SLIRP, PPP1CA, MYSM1, IL17RC, DAPK2, ARNT2, MFAP2, SMAD7, TSPAN18, CD276, PSORS1C1, SYNPO2L, ST6GALNAC3, ZNF438, USP7, SEMA6B, RYR1, ITLN1, ACTRT2, ACP3, GABBR1, H6PD, CLDN11, CD83, SMOC1, WDR11, CITED4, SPOCK1, SIKE1, SEZ6, PHLDB1, AMOTL1, MSANTD1, UST, GNB3, OR5H6, MICAL2, LEMD2, COL26A1, CTCFL, KCNN3, TFIP11, NTRK1, BCO2, ARL4D, MAG, STC2, GUCA2A, ZNF608, EPHB3, SLC38A3, TH, OR6P1, SGK1, NAA16, XIRP2, KRT35, TG, CACNA1C, MALL, ESPNL, UCHL1, DOCK5, GNGT1, COL6A3, SOX8, GRAMD4, GATD3, CRYBA1, TMEM80, LRATD2, SASH1, GSG1, BTRC, CLDN18, MYBPC1, ITPKB, CRADD, MEGF10, KCNH4, TASP1, OR3A1, ZNF365, FMO4, IGF1R, DENND3, PIK3R2, RASL11B, MAPK10, HCRTR1, ZNF621, GP1BA, GALNT17, TPH2, ITIH5, LY6G6C, ROBO4, FAM216B, CDH22, SLC39A11, MTCL1, CAV1, RNF19B, GREM2, LMO7, TANC2, TNNT2, CCKBR, HAS1, BNIP5, MYO1H, ARHGEF10, TBC1D8, TBXAS1, GDNF, ALK, GFRA1, SCHIP1, IKBKB, ITPR1, BRSK1, DDAH1, CLIC4, PRDM11, FHOD1, KCNG4, MOCS1, EPB41, FZD3, RIN2, CASP9, GNG2, NCOR2, LGI1, HIF3A, SMCP, CYB561D1, PTPRE, KCP, TACC2, KRT79, IGFBP4, GRIN2C, UMODL1, HDAC11, STH, EDNRA, RETNLB, SCARB1, UNCX, TEX46, BMPER, SLIT3, AKT1S1, BPHL, BARD1, FNDC3B, TMEM38A, CMTM7, GNAO1, CHLSN, SH3RF3, LRFN1, AKNAD1, CLUH, ZNF462, CHST3, MOB2, FNDC1, PDZK1, ACRBP, MLYCD, MBNL2, MICA, HECW1, ANGPTL6, TMEM119, ADAM8, SEMA3B, LMTK1, PIGK, KLHL29, RASGEF1C, KIF26A, CRYGD, CIMIP7, LTA, SH3YL1, BMP1, MYO16, ACTL9, SQLE, CLSTN2, MPPED2, ATE1, FBXO32, MIGA2, RUNX1T1, ZFTRAF1, DLGAP2, WWOX, AJUBA, TRIO, YIPF1, DAB1, KIF3C, DYNAP, AMOTL2, FCRLB, TSPAN14, CARS2, PLXNA2, NSD1, KCNIP3, FNDC3A, ESAM, LMCD1, UNKL, WFDC8, CCDC88C, SYT3, TIMD4, BLOC1S1, BCL11A, VPS35, FSCN1, ASGR2, MGST2, IQCN, SLC2A14, SLCO2A1, BCL2, SERPINA6, PROM2, ERBB2, SCNN1A, RNF186, NXNL1, DIPK1A, FKBPL, SCN5A, ARHGEF3, TMEM86A, AFAP1, BPIFB3, MUC2, KCNJ3, POLRMT, KCNS2, SGPL1, SALL3, MTNR1A, AMZ1, SV2B, DISC1, BLCAP, C1orf159, DCUN1D1, KNDC1, CPSF4L, CRTAC1, MDGA1, BRD1, TNIP3, CD79B, MEIS2, NICOL1, KLHL23, WDR25, DUSP5, LAMA2, ABHD17A, GGT7, SPAG5, TDRP, RHBDF1, CCDC85C, SZT2, CLNK, C19orf12, S100A13, COL5A1, GRM4, CARMIL3, CCL11, TRHDE, GSDMD, TLN2, ZNF354B, ACYP2, ZAR1L, TIRAP, VAX1, HIP1, SMCO1, KCNG1, DUSP22, FFAR4, SKOR1, TTC7A, CARD14, KCNJ14, TRABD2B, SCARA5, AVEN, NEDD8-MDP1, ASCC2, TRIM44, B3GLCT, EGLN3, AGMAT, APEH, ZNF599, ADSS1, SOX13, ST7, VRTN, QTGAL, ATG16L2, C1QC, ZSWIM6, SOX6, CCND1, MDFI, LPCAT1, TASOR2, C1QTNF3, AVPR1B, ENDOV, HRH4, MUC5B, CCDC188, KLF2, SEC14L1, ZNF860, PEBP4, PARD6G, TEX29, SCART1, ALDH1L1, KIF7, STXBP6, ABTB2, ITGB7, ABCC1, SLC43A2, ENDOD1, TRIM3, GALNT15, CHIT1, H2AC25, UBE2V2, CHST10, RADIL, NUPR1, PPP1R1A, CLMP, ADCY3, AVIL, EHMT2, OR4D6, STX3, PKNOX2, TMEM52, KRTAP17-1, GALR1, SMARCAD1, AGPAT5, MAPKAPK3, CDK2AP2, TMEM184A, TMEM45A, DTNBP1, C3orf22, PEX14, PXDN, LMF1, SDK2, PRSS36, WDFY2, AQP12A, PLCB3, CDRT15, GJB5, CIROZ, ZNF862, MB21D2, CD19, TRIM29, EPHA1, OTULINL, SLC8A1, TOP1MT, CABP4, MTURN, CTIF, SLIT2, EDC3, PDHA2, ASAP1, TNFRSF19, TNPO1, STK39, CRELD1, SLC15A1, ARHGAP10, FAM167A, KIF21B, PAG1, GCNT3, LAMB4, CCDC73, INF2, MAP7D1, ADAMTS8, RARG, HIVEP3, AUTS2, TMEM150C, GRAMD2B, GDI2, STAT5A, DNAJC18, CYFIP1, CPSF6, SEPSECS, CD59, SNED1, PLPPR4, ZNF202, PLCH2, GABARAPL2, UGT3A1, HPX, WNT9A, NPHP4, HBG2, COL23A1, DOK2, SDK1, KASH5, ERGIC1, NECTIN1, SYT6, CXCR2, MYLK4, JAG2, C5orf47, RTKN, PPP1R2, ARHGEF25, FFAR1, SLC8A3, KLRG2, NPAS2, OVOL2, TREML1, TMEM167A, MCF2L, FABP6, AMPH, SMOC2, JUN, VPS13D, DSCAML1, ENTREP2, PUS7, ERICH4, LPP, TTC13, PDE1C, FOXP4, SYNGAP1, THSD4, EDN2, LEPR, SYS1, RHBG, MMP1, THEM5, HHEX, ADAP1, BEAN1, SLCO2B1, TK2, SERPINE2, CAMP, SLC29A4, COL27A1, GPR39, PADI1, SUCNR1, ENPP6, GRIP2, PLEKHG6, PDGFRA, JAK3, ARHGEF33, PPY, ADARB2, ATP2C2, KCNH1, OBSL1, OR2S2, AHSP, LOXL2, FGFR1, ACTL8, ZNF217, SMARCAL1, PATE1, ARHGEF17, DOK3, B9D1, WFDC9, DOK7, HACL2, TRPM8, CREBBP, PEX10, GMDS, GP9, LAIR1, PHOX2A, HMGB2, IRX3, IL1R2, SLC4A9, PLEKHN1, ATG10, ECHS1, RGS5, AP5B1, TSPAN12, FMNL2, PGLYRP3, LRRC31, B3GNT3, HEPACAM, KDM4B, SLC6A4, NANOS1, PLAG1, ABCG1, DNAH10, THSD7B, BMERB1, VIP, LRRC61, GLB1L3, GNG7, NAGPA, RGS6, AZIN1, PADI3, OSBPL7, TSPAN9, CCSER2, PARVA, TVP23C-CDRT4, ADGRL2, ZNF385B, ADAMTS2, NRXN1, INO80D, KIZ, SLC45A4, H3-4, OR1K1, LCLAT1, EXOC4, DENND2B, LARP6, TTC38, LIAT1, CHD5, CAP2, LY86, TTLL13, MAT1A, UNC45A, CSPG4, ADGRB2, CATSPERG, ZFAND3, AK4, KIF26B, ANXA5, PCGF3, TBC1D14, MEGF8, PNPO, TCF7L1, SGSH, EML1, TCN1, SPMIP9, DUSP1, RSKR, EIF2B3, TENT5B, CSF2, XKR5, WSCD1, PSCA, TNS1, ZDHHC7, CORO2B, EPHA2, FAM111B, COL1A2, FGF1, GRIP1, MRTFA, GPR37L1, OPA1, GOLGA3, ERN1, LYNX1, KCNT1, TRIM77, IGFN1, MILR1, NCOA2, LYVE1, CSMD1, TNK2, OGFOD3, CXXC1, SNX1, TNIP2, IL17REL, SCOC, RHOBTB2, COL4A2, ANKRD22, NGF, KCNJ10, BCAR1, AMBRA1, MUC21, MLN, UVSSA, RSAD1, ASB10, BDH1, CAPN9, CELA2A, ERAL1, GJC2, PLEKHA7, PRKAR2A, INHBA, FRMD4A, XPNPEP1, MTUS2, IGDCC3, LRRC74A, EFNA1, LRRC8D, FA2H, TMEM250, VASH1, CGREF1, CCL27, YAP1, ALDH8A1, ADAMTS15, HDAC1, AHRR, ALOX5AP, PPP2R2C, GPR152, IRX4, HGFAC, PLCD1, PRSS21, GNAS, CMTM1, CKLF-CMTM1, GFI1, TAP2, NLRP2, SSC5D, TINCR, IER5, CD81, MRAS, TRIM2, RPS6KA2, GAP43, ADAM11, KCNAB1, SLC3A1, CMTM5, GSE1, MAGI1, TOGARAM2, ARHGEF16, GSK3B, CPZ, NGFR, ZNF532, DEGS1, SLC38A10, DOCK1, SCRN1, ARHGAP44, DUS2, ASCL4, ELFN1, MICAL3, FLNB, PRKAR2B, LHFPL7, GAL3ST3, ZHX2, POLG, CHRM4, SEPTIN9, TBC1D16, MRGPRX3, FOXS1, TEX101, ZNF250, AOPEP, AGRP, FYN, DUSP6, NMNAT3, CCDC61, CPNE7, LAMB3, TM4SF4, NOS3, KCNK9, TAB1, PHYHIP, PLBD1, PDE6C, KCNK3, BAIAP2, HSPA12A, TRAPPC3, MAMDC4, EMP1, CNTN2, SLC17A9, TMEM200A, MTUS1, IL12A, PIK3R6, BCL6, NRP2, CEACAM4, CD300LG, NTM, EXT2, APBA2, KLF12, LCP1, CLIP2, CBLL1, TOLLIP, ANKMY1, KIF1A, C1QB, SMCO2, RIC3, FAM222A, ACKR3, NR1I3, ADGRD1, SLC6A13, HABP2, HK2, C16orf95, TOE1, ADGRF3, OR51T1, ZFHX3, ITGA7, TRAPPC3L, C16orf78, PCBP3, ZKSCAN3, ABCC3, EFL1, NECAB3, TNS3, CD53, DNMT3A, TCL1A, ZNF44, PCP4L1, MYH6, FBXO2, S100A9, OR8B4, RASGRF2, NDUFS2, ZBTB7C, THNSL2, LHPP, SIPA1L2, DHX16, ZBTB16, HIPK4, HTR1E, SPINK4, LRP5, TCF7L2, S100A12, UNC13D, CSF3R, HOMER2, OR9Q2, ETS1, CETN1, PSMD5, KRT86, C6orf15, TNFRSF8, BUD13, KLHL26, MASP1, F2RL1, CUEDC1, CXXC5, RPS6KC1, PACRG, PITPNM2, REG4, PSORS1C2, LTBR, CD180, MYH9, AP5Z1, CAPSL, PTPRS, FAM20C, ALDH4A1, PDE6B, TRPM5, PAX2, ATP2A3, APCDD1L, S100A7, RGMA, CAMK2A, PRAMEF12, ZNF831, FBXO10, LRRC75A, CFAP46, IL1A, ARHGEF15, CHMP6, F10, DDHD1, SGCG, SEMA3F, FAM107A, CYP26B1, GRAMD1B, GJB4, TBKBP1, CSRNP3, PXDC1, ADAD1, MMP28, COL12A1, RAB26, MAPRE1, ABHD6, STK32C, STING1, MCC, COL13A1, CLSTN1, GSTO1, PRSS53, PIGM, ATAD3C, SLC67A1, CDHR3, LPAR3, ADGRA1, KEL, UNC5B, TRIM10, MAP3K10, SLC6A1, AQP1, TULP4, ABHD16A, EPB42, SOS1, BOC, DLG5, IHH, TINAGL1, ASB14, LRIG3, SH3PXD2B, GPIHBP1, EIPR1, RUFY4, FAM117A, MTCL2, IL4I1, SPRR3, SERPINB8, ANKRD55, RPTOR, PREX1, PGCKA1, CEACAM16, COL11A1, ZFPM1, CTNNB1, BTNL8, SSTR3, SPATA19, TSC22D2, EXOC3L4, CYB561, FXYD5, ACTR5, AQP6, CLDN14, CUL3, SLC29A3, RHPN1, ZFYVE21, CACNA1B, TMEM40, EFNA2, CALM1, PVALEF, TENM3, PDGFA, MYH10, C1orf115, DLL4, HDAC4, EPHB2, CRX, ZNF175, PLLP, SMAD6, SLC75A1, RAMP1, PLEKHG3, TSPEAR, HOXA2, NGB, TMEM169, HS3ST4, DPYSL4, CTDP1, OR2AT4, ADRA1D, NOSIP, CDC5L, SRRM4, SPTBN1, RFX8, RGS17, ZFR, GFPT1, CCN6, DDIT4L, FSTL5, SCN11A, FZD4, ANKRD2, RSPRY1, SVIL, ZNF205, SRC, PTPRC, ABCC10, DUT, TYRO3, AKR1B1, ATP6V1B1, LIN7A, NUAK1, C2CD3, PRICKLE2, TAMALIN, DHX57, WNT7B, C6orf132, ABLIM2, CASZ1, MYO7B, MPZ, CELSR3, SLC44A1, HLA-DOA, FBXW8, PLCB2, GPT, DPYSL2, GALNT9, OPA3, ADAM2, RBPJ, THBS2, DUOXA1, NLRP10, FRMD1, PNLIPRP1, TNIK, SHANK2, BMP7, ADIRF, IRGC, MYH14, ANKRD10, PGS1, TNFSF18, ITGB1, CACNA1D, LRMDA, FHL2, FGFR3, ADAD2, TPD52L1, CNIH3, CAMK2G, WDR27, TRAF1, PDIA5, SEMA4G, ZSCAN10, TRPC3, CPA5, BTBD2, POU3F1, ADGRG6, LDB2, SCD5, PRDM8, ARHGAP9, LMNTD2, DDR1, GASK1A, RAD51B, CST9L, ARHGAP29, FOXN3, RBFOX1, MEF2A, CLPS, ART4, LGR6, KIF1B, TRIM26, SACK1A, SH2D4B, S100A16, SMTN, HIBADH, SBK1, RBMS1, ACAD8, KRT80, ITGB6, TP73, SLC25A47, IPMK, WFDC10B, IL24, ZNF652, MORN1, OR4D10, P2RX1, TCF3, CELSR2, CIMAP2, PCARE, TRIM8, CYP11A1, C4orf51, LCE6A, SNTA1, MEFV, ZNF251, CDC42BPB, TMEM176B, AIRE, FGF2, KRT3, REXO2, CHTF18, CD44, DLC1, OVCH1, HINT1, SLC25A21, STC1, UNC5C, SUFU, RASGEF1A, PRMT2, ZNF792, DNAH11, HLA-DQB2, CALCB, IRF4, RAP1GAP2, TJP1, ZNF528, SHD, GIPR, CACHD1, SLC12A7, MAGI2, WSCD2, MSR1, VIPR2, ZBTB46, ZNF648, CST3, ASB15, PRKCD, ACSF2, FBF1, EVA1A, ELAPOR2, GPR19, SNRNP48, ABCA3, KIF2B, TRIM31, SCGB1A1, OPLAH, PRAG1, TGM6, HLA-DPB1, MRPS18A, LANCL2, UBXN6, PTPRF, GALNT8, BPIFB6, NCALD, C2, RNF213, RNF220, SIPA1L3, STOX2, SIX3, BFSP2, DDX42, BTLA, TDRD10, BMP6, RNF217, SLC66A3, APBB1, DNAH17, MEAK7, DNAJC10, RTEL1, TBC1D24, S100A14, TLE1, SH3RF1, KLF6, RFT1, PTPRG, ATOH8, PFKFB3, NRL, S100A3, NAP1L1, PREX2, PPP1R37, TRIP13, PLXNA4, ASIC4, ART1, VPS52, RNF112, ADAMTSL3, DGKD, FAT1, FGFR2, KAZN, OR1G1, ZNF362, TENM2, APBB2, PTPRT, ABHD5, SOX17, CAPN13, ST3GAL1, XIRP1, KCNF1, EIF4G1, ROR2, CPE, OTOGL, PTHLH, NUDT18, JAKMIP3, RAMP3, CAB39, PCNT, TFF3, NOTUM, SLC6A18, KIF6, IRF8, NBPF20, CDK5, PAX5, ZNF683, ARRDC5, GHR, STAT3, ACOXL, ARHGAP35, FAM53A, SVOPL, TPBGL, FAXC, FSTL4, DDIT4, PF4, ZNF20, ADAMTSL1, CTXN3, RGS3, CYP1A2, OTOP2, PTCRA, PTPN21, TPO, RUNX1, CIDEC, KAT6B, KLHL33, NKD1, FOXD2, CSF1R, HMCN1, TMEM178A, ENTPD4, MUC6, EIF2S2, HEBP1, PSMB8, CES4A, ST3GAL6, KIAA1549L, CCDC136, DGKI, SELENON, RELB, FUT1, RAVER1, LRRFIP1, PRKCH, ARHGAP18, NRARP, FOXB1, IL31RA, GMIP, CAVIN1, FAAP20, VWF, VPS16, ADPRHL1, KRT18, DAO, EGFR, ACKR1, MBNL1, TRAF3, KANK3, PCED1A, LTB4R2, PROKR2, RECK, ZBTB20, KLHL3, TLR5, THEMIS, PAX8, SPMIP3, DLGAP1, SACK1C, NXN, IARS2, PGLYRP4, FAT3, RASGRP4, ZFP64, SARNP, FGGY, APOA5, SMCO4, AGER, UBAC1, MYO1D, MYH13, TGOLN2, EVI5L, WT1, VSIG2, SRGAP2, UTRN, SKI, ADAMTS6, SYNGR1, EGR3, MAML3, METTL16, CELF2, SESN2, GNG12, PRMT2IP, RPS14, HERPUD2, RNF125, GPRIN2, CRYAA, LRIG1, WIPI2, BLVRA, ASB7, CC2D2A, APOBR, LRRC15, COL4A1, RNF166, SYT7, TAFA5, IFI6, ARHGEF11, TRIM47, ITM2C, DCLK1, SEC13, CHRNB4, CATSPERH, TRIM5, GGACT, TCF23, CLCN1, MORN3, SAMD11, RASL10B, LPIN1, SYN2, SLC18A1, COPS7B, CABP2, CORO2A, SHF, PIK3R5, SP7, ALDH3A1, CPLX1, SBK2, EHD1, PPARGC1A, PROB1, MISP, OPTC, NRG2, CHST8, RAB37, HRH1, PTPRN2, CYP27C1, TNFSF15, PPT2, RUNX3, OPN3, CDYL2, PFKP, CORIN, ALDH7A1, B4GALNT3, FLI1, SYF2, CXCR1, IQSEC1, TMEM108, ZAP70, LEFTY1, CDKL3, DCTD, ZNF385A, FBXL14, RYR2, TMEM135, VXN, TRAM2, BIN2, PCNX2, CHST11, FBXO11, MX1, KIRREL1, RASSF10, TAS1R1, ANK1, SYNJ2, CRIM1, PZP, AKT1, SFRP1, PDE4DIP, ZNF423, FTO, CPNE9, SHROOM1, ARRB1, HSPA1L, HIP1R, WASF3, HAPLN1, SLC45A3, ZBTB47, PRKG1, LY6K, SH3PXD2A, TAOK2, CDSN, WNT8A, C10orf90, GRIN2A, CAMTA1, PRR22, RIN1, MTMR12, ENOX1, NTMT2, SP110, CUX1, CACNA2D3, SERGEF, RAPGEF4, TLL2, WIPF1, ZNF592, FLT3, SMOX, ACTL7B, TMEM132C, BEGAIN, ACAD11, GGT1, TNNT3, PDE4B, SOX5, CACNA2D4, SYT16, MRC2, EVC, SEMA5B, KAT6A, INHBB, TRAPPC9, BDKRB1, IGSF9B, BAHCC1, TAS2R40, PDE9A, FAM228B, GLB1L2, CYRIB, CELA1, SYNPO, FOXE3, CDHR4, ABCA1, RAB11FIP4, GAB4, NOL4L, ETV6, C11orf16, CYSLTR2, NPTN, ADRA2C, PICK1, WWC1, SDC1, USP6NL, DYNC1H1, OTUB2, DCHS1, KLHL36, CA7, ETV3L, YRDC, NAV2, RABGGTA, SH2B2, FIGNL2, AFAP1L2, RXFP2, PMS1, SFSWAP, ADCYAP1R1, SNAPC1, DRC11, PACSIN1, IL37, ZBTB7B, TRPV1, UACA, BSN, CST1, ASCL2, TBX10, NET1, SND1, CDK15, SPRED3, CADPS2, SYCP2L, UNC5CL, RTL1, HOXB1, SH3BP2, SARM1, ARHGAP39, FIBCD1, PPP2R2A, LOXL1, PLEC, CPSF3, DMTN, GABRD, YDJC, RAB11FIP3, FAM107B, EIF3H, LY6D, PBX1, OAS1, OLFML3, RNASE7, PRMT8, TNNC1, ATP8B1, RARA, PALD1

Column: file_s1_ddx290.xlsx-Table_S6-Unnamed_15
Caption: blood DNA methylation. A summary of methods used by each cohort is provided in **Supplementary Material**  Click here for additional data file
Genes (122): DIP2C, RARA, FAT1, IGFN1, VPS13D, B9D1, CDH4, EXPH5, EPHB3, RFTN1, DMTN, KIF7, HES1, C16orf78, MICAL2, AMBRA1, ADPRHL1, SGSH, VAV2, TNPO1, BDH1, LMNA, IRX3, YIF1B, SSTR3, PHGDH, UCN, ARHGAP39, PPT2, ASB18, B3GLCT, EMILIN2, KCNH4, DCTD, KCNN3, QSOX1, ZFHX3, PFKP, ZSCAN25, RBMS1, SLC6A15, UBE2V2, ADARB2, MNDA, AGRN, MPZ, PKD2L1, DDHD1, SLC6A1, PRDM16, CHTF18, SARDH, CCDC169-SOHLH2, CLYBL, INF2, AKT1, MYH14, HEXD, BMP6, STC2, RNF125, PCSK6, MASP1, PTPRN2, APOA5, PRR5L, RHNO1, SYS1, ADCY3, MGAT5, SCN5A, CAPN3, CACNA1C, ARHGEF15, PCARE, CNTF, MAGI1, SKI, MAP2K2, WSCD1, NECAB3, ITIH4, SLC4A7, CDYL2, SEMA3B, TRIM8, INO80D, LGR6, PTCRA, TLE1, EPB41, ERAL1, CDH8, SEPTIN9, CSF2, USP18, OVCH1, RNF217, TEX29, ZNF385C, LRRC32, PMS1, ATP2B4, ZFR2, PCDHGA8, ADGRG6, SMCO1, GABBR1, FSCN1, RNASE10, SQLE, VIPR2, ENTPD3, AP3B2, C7orf25, FXYD4, TSPAN12, CSPG4, ZNF688, TACSTD2, GORASP2, PLEKHG5

Column: file_s1_ddx290.xlsx-Table_S7-Unnamed_15
Caption: blood DNA methylation. A summary of methods used by each cohort is provided in **Supplementary Material**  Click here for additional data file
Genes (5): SDK1, TOPAZ1, DAB2IP, PAFAH1B2, TENT4B

Column: file_s1_ddx290.xlsx-Table_S9-Unnamed_3; file_s1_ddx290.xlsx-Table_S12-Unnamed_2; file_s1_ddx290.xlsx-Table_S13-Unnamed_1; file_s1_ddx290.xlsx-Table_S14-Unnamed_1; ddx290.nxml--Unnamed_2
Caption: blood DNA methylation. A summary of methods used by each cohort is provided in **Supplementary Material**  Click here for additional data file
Genes (66): CDHR3, PCSK6, TMPRSS12, DUSP16, RBMS1, AGRN, PRSS21, GORASP2, VIPR2, PTCRA, LY6H, MAP3K6, LRRC1, LHX6, EPHA2, PTPRN2, DDHD1, RASA3, PRICKLE2, DMTN, EBF3, PDIA2, DSCAML1, SFRP1, PRCD, CXCL6, ZSWIM2, SEPTIN9, GPX6, RCL1, UCN, CREG2, ANK1, KNTC1, UCKL1, SOX1, TRIM8, GGTLC1, KAT6B, BUB1, IRX3, SNAPC1, LMNA, TTBK1, ST3GAL1, LAIR1, ZFYVE28, OSMR, SP6, MAP2K2, NSMF, SQLE, CMTM2, MAD1L1, FOXR1, EFCAB10, EIPR1, ABCA5, NECAB3, MCCC1, ITPR1, TGFBR3L, PRKCD, XXYLT1, GPHN, CABYR

Column: ddx290.nxml--Nearest_genE
Caption: BMI at the start of pregnancy on newborn blood methylation at just eight sites (**Table 5**)  A summary of the 8 sites where there is strongest evidence for a causal intrauterine effect of maternal BMI on newborn blood DNA methylationSP6NECAB3AGRNSFRP1GBAP1LINC01622UCNPRSS21
Genes (6): NECAB3, UCN, AGRN, SP6, SFRP1, PRSS21
